Gene lists read by software from the paper's tables and supplementary files (Rummagene). Names were converted to human gene symbols, whatever the organism studied; row order is not kept.

Genes (9): AKT1, CREB1, CYP11A1, CYP17A1, HSD3B1, INSL3, LHCGR, SCARB1, STAR
Column: Table_1.docx-1-Antigen; Table_1.docx-3-Protein
Caption: from MyBioSource (San Diego, CA). Detailed information for other materials can be found in **Supplementary Table S1**  Click here for additional data file

Paper: PMC8632869
